Paper: PMC11995373
Gene lists read by software from the paper's tables and supplementary files (Rummagene). Names were converted to human gene symbols, whatever the organism studied; row order is not kept.

Column: WRNA-16-e70014.nxml-TABLE_1-Gene
Genes (27): AR, AZIN1, BLCAP, CACNA1D, CADPS, CCNI, CDK13, COG3, COPA, FLNA, FLNB, GABRA3, GLI1, GRIA2, GRIA3, GRIA4, GRIK1, GRIK2, HTR2C, IGFBP7, KCNA1, NEIL1, NOVA1, PODXL, RHOQ, SLC22A3, TMEM63B

Column: WRNA-16-e70014.nxml-TABLE_2-Gene
Genes (65): ALPL, ARFGAP2, ATP6V0E2, ATXN7, BIN1, BSCL2, C1QL1, CARM1, CD6, COL6A3, CRB2, CUX1, CYFIP2, DACT3, FBXL6, GANAB, GRM4, HMCN1, ICE1, KCNMA1, KIF20B, LIPH, LMLN, LRRFIP1, METTL6, MEX3B, MROH7, MSL3B, NCSTN, NIPBL, NUDT16, NUMA1, OS9, OTUD6B, PLCH2, PML, PPIL3, PTK2, RMND5B, RSU1, SH3TC1, SON, SORBS1, SPEG, SPSB3, SS18L1, STRN4, STYXL1, TCP11L1, TMEM230, TNRC18, TRO, TTLL3, UBA1, UBE2O, UNC80, UTP14C, WASHC4, XKR6, ZMYM6, ZNF169, ZNF587B, ZNF638, ZNF669, ZNF70

Column: WRNA-16-e70014.nxml-TABLE_2-Gene_1
Genes (61): ACRBP, ALG8, ANKDD1A, APMAP, ASIC1, ASNS, BEST1, C22orf39, CABP1, CACNG8, CFH, CHFR, CNNM1, CPT1A, CSF2RA, CTDNEP1, EEF1AKMT2, FAAP20, FAM193A, FAM90A1, GIPC1, GPT2, HSD17B7, IFNAR2, IL12RB1, IL6R, IRS4, KIF13A, LRP4, LYRM4, MAP4K1, MPST, NARF, NIPSNAP1, NOP2, NOS3, NPC1L1, NUP214, PARP10, PDCD7, PID1, PUS1, RAD51B, SELENOP, SEMA5B, SLC35E3, SLC38A6, SLC39A5, SLFN12L, SRP9, SULT1C2, TACC2, TBXA2R, TGOLN2, TOP6BL, TUBGCP2, ZBTB7B, ZNF358, ZNF429, ZNF714, ZNF91
